Paper: PMC9092834
Source: Rummagene, which extracts columns of genes from supplementary tables. Genes are given as human symbols even where the study used another organism, and not in the table's order.

Column: ANA-91-317-s001.doc-1-Gene
Caption: to the HUGO Gene Nomenclature Committee (https://www.genenames.org/). Approved names are listed in Supplementary Table **S2**  TABLE S2. Gene symbol, name, and cytogenetic location  Click here for additional data file
Genes (34): AJUBA, ALDH3A1, ARHGAP28, CCDC8, CDH1, CDK15, CLSTN2, COL15A1, DAAM1, DNMT3B, ELL3, GALNTL6, GBP1, GBP2, HNRNPA1, JCHAIN, KLRG1, LRTM1, MYH11, MYH3, MYH4, MYH8, MYL6B, MYOG, NCAM1, PCDHB14, PDE5A, PNMA8A, PSMB8, SERPINB12, SQSTM1, TARDBP, TP53I3, VSTM4
